Paper: PMC7619561
Gene lists read by software from the paper's tables and supplementary files (Rummagene). Names were converted to human gene symbols, whatever the organism studied; row order is not kept.

Column: EMS216239-supplement-Supplementary_Table_E.xlsx-Table_E2-Supplementary_Table_E2_Genes_included_in_our_NanoString_custom_panel
Genes (11): CA1, DNTT, VWF, PRXL2A, TIMP3, NPDC1, HMGA2, CNN3, CAVIN2, PF4, EFCC1

Column: EMS216239-supplement-Supplementary_Table_E.xlsx-Table_E2-Unnamed_1
Genes (14): MMRN1, EMP1, DPYSL3, ZBTB46, AKR1C3, SMIM24, CPXM1, ARHGAP22, DNMT3B, SOCS2, CD34, LAPTM4B, CDK6, NYNRIN

Column: EMS216239-supplement-Supplementary_Table_E.xlsx-Table_E2-Unnamed_2
Genes (7): EIF4H, TBP, HNRNPK, PSMA1, ABL1, SLC25A3, VPS4A
